Gene lists read by software from the paper's tables and supplementary files (Rummagene). Names were converted to human gene symbols, whatever the organism studied; row order is not kept.

Genes (15): CYP7B1, CCNE2, CXCR3, CYP1B1, ERBB3, CTNNA3, EFNA2, CYP1A1, CAV2, CXCR1, CLDN4, CDKN1A, BCL2, CTNNA2, BIRC3
Column: Supplementary_Data2.pdf-0-Gene

Genes (15): GNG7, GALNT10, JAG1, ITPR2, IL2RG, HS6ST3, MMP16, FHIT, GALNT18, IL2RB, MYC, HS6ST2, IGF1R, GCNT4, GAPDH
Column: Supplementary_Data2.pdf-1-EXT1

Genes (14): PTK2, PRKCQ, PRKCA, NLRP1, ST6GALNAC3, WNT3, TRAF5, PLCB1, XCL1, PRKCB, SRD5A2, RAPGEF4, ST6GALNAC5, NLRP12
Column: Supplementary_Data2.pdf-30-NDST3

Paper: PMC12395219
